Paper: PMC4007575
Source: Rummagene, which extracts columns of genes from supplementary tables. Genes are given as human symbols even where the study used another organism, and not in the table's order.

Column: 1478-811X-12-15-S2.xls-Sheet0-Symbol
Caption: Genome-wide transcriptional profiling. A. Heat map and the hierarchical clustering of the expression data (log**2**)  Additional file 2: Table S2Genome-wide transcriptional profiling of the cell migration-related genes in Chz, shPTK7, cPTK7/622-1070, cPTK7/726-1070, sPTK7 and PTK7 cells relative to the parental fibrosarcoma HTR1080 cells  Click here for file
Genes (136): ABCA1 ADAM19 AFAP1 AJAP1 ALCAM ANXA3 APP ARHGEF6 ATF3 BDNF BGN BMP6 CAPG CAT CAV1 CCL3 CCN2 CD44 CDH11 CDH13 CDH2 CES1 CITED2 CLIC4 COL4A1 COL7A1 CSPG4 CTSB CTSZ CXADR DAG1 DCBLD2 DCLK1 DKK3 DMBT1 DPYSL2 DSTN EDN1 EEF1A2 EFNB2 EGR1 EPHB1 ETS1 EZR F3 FABP4 FERMT2 FES FLNC FNBP1L FOXA2 FOXO3 FST FUT4 GAD1 GJB2 GLRX GSN HAS2 HIPK2 HMGB1 HSPB1 HTRA1 IL11 IL1A IL1B IL24 IL27RA ISL1 ITGA2 ITGA6 ITGB1 ITGB2 ITGB5 JAG1 KPNA2 LAMA5 LAMB1 LAMC1 LAMC2 LCP1 LPAR1 LRIG1 MAP1B MDK MIA MMP3 MMP9 MUC1 MYH10 MYH9 MYO10 NDRG2 NFIX NOX4 NREP NRG1 NUCB2 PARP9 PBK PEX13 PICK1 PLAT PLPP3 PPP3CC PRMT6 PTMA PTPN12 PTPRK RGS4 RPRD1A RTN4 S100A4 S1PR1 SDCBP SEMA3A SERPINB2 SERPINE2 SH3KBP1 SLC2A8 SMAD7 SPARC SPRY2 STC1 SUMO1 TFAP2C TFPI TGFA TGFBI TGFBR3 THBS2 TM4SF1 TNFRSF21 TRPM2 VCAN WNT5A

Column: 1478-811X-12-15-S1.xls-Sheet0-Symbol
Caption: least a 2-fold difference relative to the parental cells are shown in Additional file **1**  Additional file 1: Table S1Genome-wide transcriptional profiling of Chz, shPTK7, cPTK7/622-1070, cPTK7/726-1070, sPTK7 and PTK7 cells relative to the parental fibrosarcoma HTR1080 cells  Click here for file
Genes (706): ABCA1 ABHD12 ABTB1 ABTB3 ACOT1 ACOT2 ACTA2 ACTL8 ADAM19 ADGRG1 ADGRG6 ADGRL1 ADGRL2 ADGRL4 ADTRP AFAP1 AFG3L2 AGPAT5 AHI1 AJAP1 AK3 AKAP12 AKR1C3 ALCAM ALDH1A3 ALDH1L1 ALDH2 ALDOC AMER1 ANTXR1 ANTXR2 ANXA10 ANXA3 AP1S2 APCDD1L APH1B APMAP APP ARAP3 ARHGAP44 ARHGEF10 ARHGEF6 ARMCX1 ARMCX2 ARSJ ASB9 ASH2L ATF3 ATF5 ATP2C1 ATP6V0E2 ATP6V1B2 ATP9A ATRN ATXN1L BATF3 BDNF BEX1 BGN BIRC2 BLVRA BMP1 BMP6 BNIP3L BTBD3 BUB3 C11orf68 C18orf32 C18orf54 C19orf33 C1orf115 C6orf141 C8orf48 C9orf85 CA12 CA2 CABLES1 CALB2 CALD1 CAMK1 CAP2 CAPG CAT CAV1 CAV2 CBR3 CCBE1 CCDC117 CCDC25 CCL20 CCL3 CCN1 CCN2 CD44 CD68 CD70 CD83 CDA CDC42EP3 CDC50A CDH11 CDH13 CDH2 CDK6 CDR2L CEMIP2 CENPV CEP15 CEP192 CEP20 CES1 CGB1 CGNL1 CHMP7 CHRNA5 CHST14 CHST15 CILK1 CILP CITED2 CLIC4 CLPTM1L CLTC CNIH2 CNIH3 CNKSR3 CNOT7 CNTNAP1 COG5 COL22A1 COL4A1 COL5A1 COL6A3 COL7A1 COL8A1 COMTD1 COPZ2 CORO2A COTL1 CPED1 CRABP2 CRIM1 CRLS1 CSNK2A3 CSPG4 CTHRC1 CTSB CTSF CTSZ CTXN1 CUL4A CXADR CXCL8 CXXC5 CYB5R2 CYBRD1 CYSRT1 DAG1 DCAF13 DCBLD2 DCLK1 DDAH1 DDIT3 DDIT4 DDRGK1 DENND5B DENND6A DHX40 DKK3 DLL3 DMBT1 DMKN DNAAF3 DNAJB6 DNAJC2 DNAL4 DNASE1L1 DPP7 DPYSL2 DRAP1 DSG2 DSTN DUSP19 DYNLT3 DYRK1A DYRK3 ECI2 ECM1 EDN1 EEF1A2 EFEMP1 EFEMP2 EFNB2 EGR1 EIF4E EIF5A2 ELAPOR1 EMILIN2 EML1 ENDOD1 ENTPD6 EPB41L3 EPHB1 ERBB2 ERCC5 ERI1 ERLIN2 ESM1 ETS1 EXOSC8 EZR F3 FABP4 FABP5 FAIM FAM117B FAM167A FAM20C FAM234A FAM24B FAM43A FAR1 FAR2 FASTKD5 FBXO6 FDFT1 FERMT2 FES FGFR3 FHL1 FKBP14 FLNC FMN2 FNBP1L FOXA2 FOXN3 FOXO3 FPR1 FRAT2 FRMD5 FRMD6 FST FSTL1 FUCA1 FUCA2 FUOM FUT4 FYCO1 GABBR2 GAD1 GAGE5 GAGE7 GAL GALNT18 GBP1 GGH GHR GJB2 GLDC GLIPR1 GLIPR2 GLRX GMFG GNG11 GNG4 GPCPD1 GPR176 GPR37 GPR68 GPR87 GRAMD1B GSDMA GSN GSPT2 GSTM1 GSTO2 GSTT1 H1-0 H2AJ HAS2 HAT1 HBE1 HBG1 HBG2 HHIP HIPK2 HLA-B HMGB1 HMGCS1 HNRNPA2B1 HNRNPH1 HOMER2 HOXB8 HOXC8 HPS1 HSD11B1 HSD17B2 HSPB1 HSPE1 HTRA1 IAH1 ICA1 ICAM2 IDH3A IFI27 IFI44 IFI6 IFIT1 IFITM1 IGFBP7 IGSF3 IL11 IL1A IL1B IL1RAPL1 IL24 IL27RA IL7R INHBE INPP1 IRF9 ISG20 ISL1 ISM1 ITGA2 ITGA6 ITGAV ITGB1 ITGB2 ITGB5 ITM2A ITPA JAG1 JARID2 JMJD8 KAT6A KATNAL1 KCNS3 KCNU1 KDELR3 KIF11 KIF23 KIF5C KLHL5 KPNA2 KRABD3 KRCC1 KRT86 LACTB LAIR2 LAMA4 LAMA5 LAMB1 LAMC1 LAMC2 LAMP2 LBH LCP1 LEPROTL1 LIN28B LIPG LOXL1 LOXL3 LPAR1 LRIG1 LRP10 LRP3 LRRC17 LRRC20 LRRC38 LRRFIP1 LYPD1 LYPD6 LYPD6B MACIR MAGEA1 MAGEC1 MAGEC2 MAGEE1 MAK16 MAOA MAP1B MAP3K7CL MAP7 MAPK1IP1L MARCHF6 MCM8 MDK MGMT MIA MIMS2 MINPP1 MMP3 MMP9 MNS1 MOCOS MPLKIP MPZL2 MRGPRX4 MRPL11 MRPS26 MSANTD3 MSRB3 MSX1 MUC1 MYB MYBL1 MYH10 MYH9 MYL12A MYL5 MYLK MYO10 NAP1L5 NAPB NAV1 NCEH1 NDN NDRG2 NDUFAF5 NEDD4L NEDD8 NEFL NELL2 NFE2L3 NFIB NFIX NFKBIA NFX1 NIBAN2 NIPSNAP1 NLGN4X NLRP7 NMB NMRAL1 NNMT NOX4 NPM3 NPR2 NR2F2 NREP NRG1 NSUN5 NT5DC3 NTM NTNG1 NUAK1 NUCB2 NUCKS1 NUDT7 NXF3 OAS1 OAS2 OCIAD2 OR51B4 OR51B5 OR51I1 OSBP2 P3H2 P3H4 PABPC1 PAEP PAGE1 PANK2 PAPPA PAPSS1 PARP9 PARVA PAWR PAX8 PBK PCDHB2 PCM1 PCOLCE2 PCSK5 PDE4B PDLIM1 PDLIM3 PDP1 PDPN PEDS1-UBE2V1 PEX13 PGAP2 PGBD5 PGM5 PHACTR2 PHF19 PHLDB2 PICK1 PINX1 PIP4P2 PLAC8 PLAT PLK2 PLPBP PLPP3 PMEPA1 PNMA2 POGLUT2 POLM PPFIBP2 PPP2CB PPP3CC PPP4R1 PRDM8 PRMT6 PRNP PRR5 PRSS23 PSD4 PSMB9 PTGES PTGFRN PTMA PTPN12 PTPRA PTPRK PTPRU PTTG1IP PWWP3B PXDN PYGB RAB11FIP1 RAB23 RAB31 RAB4A RAD21 RAP1GDS1 RCN3 REEP5 RGS2 RGS4 RHOBTB3 RNF217 RNF24 RPL9 RPRD1A RPS29 RPS6KA2 RRAGD RRM2B RTL3 RTN1 RTN4 RUMY4 S100A2 S100A4 S1PR1 SAMD3 SAPCD2 SBSN SCARA3 SCARF2 SCD SCG5 SDCBP SEC24D SEH1L SEMA3A SEPTIN7 SERINC2 SERPINB2 SERPINB7 SERPINE1 SERPINE2 SERPINH1 SESN1 SETD6 SFPQ SFR1 SGCZ SGK1 SH3GL3 SH3KBP1 SHROOM2 SIGLEC14 SIPA1 SIRPA SLC16A9 SLC20A2 SLC23A2 SLC2A6 SLC2A8 SLC44A2 SLC9D1 SLCO3A1 SMAD7 SMAP1 SMC3 SMIM19 SNAI2 SNAP25 SNCAIP SNRPB2 SNX5 SNX7 SOCS2 SORBS2 SOX18 SOX4 SOX7 SP140 SPARC SPINK6 SPIRE1 SPIRE2 SPOCD1 SPOCK1 SPP1 SPRY2 SRPX STC1 STING1 STMN3 SUMO1 SUMO2 SUN1 SUSD1 SVIL SYBU SYNGR1 SYNM TAAR5 TACC1 TAFA2 TAFA3 TAGLN TBC1D4 TCF12 TENM3 TEX19 TEX30 TFAP2C TFPI TGDS TGFA TGFBI TGFBR3 THBS1 THBS2 TLE4 TM4SF1 TMEM128 TMEM156 TMEM200A TMEM205 TMEM216 TMEM42 TMEM43 TMEM45A TMSB15A TMSB15B TMX3 TMX4 TNFRSF10B TNFRSF14 TNFRSF19 TNFRSF21 TNS3 TOX2 TPM1 TPM4 TPO TPST2 TRAF5 TRAM2 TRIB3 TRIM22 TRIM6 TRIML2 TRNP1 TRPM2 TSC22D1 TSC22D3 TSEN15 TSGA10 TTC13 TTC19 TUSC1 TWSG1 TXNIP TXNL1 TXNRD2 UBE2E3 UCN2 USP48 VCAN VCX2 VGF VIP VOPP1 WDFY1 WNT5A XRN2 YES1 YME1L1 ZBED5 ZC4H2 ZNF185 ZNF22 ZNF239 ZNF280D ZNF404 ZNF518B ZNF583 ZNF791
